Paper: PMC11888656
Source: Rummagene, which extracts columns of genes from supplementary tables. Genes are given as human symbols even where the study used another organism, and not in the table's order.

Column: JPBS-16-4210.nxml-Table_1-DUB
Genes (12): CYLD, TNFAIP3, UCHL1, USP10, USP15, USP16, USP18, USP2, USP28, USP47, USP7, USP8
